Paper: PMC12777161
Gene lists read by software from the paper's tables and supplementary files (Rummagene). Names were converted to human gene symbols, whatever the organism studied; row order is not kept.

Column: 12885_2025_Article_15372.nxml-Table_1-Gene
Genes (5): BCL2 CASP3 CASP7 GAPDH KDR
